Paper: PMC9152130
Source: Rummagene, which extracts columns of genes from supplementary tables. Genes are given as human symbols even where the study used another organism, and not in the table's order.

Column: LSA-2022-01409_TableS2.xlsx-Sheet1-Gene_Symbol
Genes (19): TOP2A, ATF3, CDH1, CXCL8, AURKB, CCNA2, IL6, GADD45A, MMP1, MET, CDC45, DDIT3, AURKA, TIMP3, CD14, TJP1, SERPINE1, TBP, E2F1
